Paper: PMC13336812
Gene lists read by software from the paper's tables and supplementary files (Rummagene). Names were converted to human gene symbols, whatever the organism studied; row order is not kept.

Column: ADVS-9999-e76240-s001.docx-0-Gene_ID; ADVS-13-e76240-s002.docx-0-Gene_ID
Genes (8): CDK1, DYNC1H1, GCN1, IGFBP3, ITPR3, PKD1, SEC24C, UBE2C

Column: ADVS-9999-e76240-s001.docx-0-Gene_Name; ADVS-9999-e76240-s002.docx-0-Gene_ID; ADVS-9999-e76240-s002.docx-0-Gene_Name; ADVS-13-e76240-s002.docx-0-Gene_Name; ADVS-13-e76240-s001.docx-0-Gene_ID; and 1 more
Genes (9): C3, CDK1, DYNC1H1, GCN1, IGFBP3, ITPR3, PKD1, SEC24C, UBE2C

Column: ADVS-9999-e76240-s001.docx-1-I_Cell_Cycle_and_Proliferation; ADVS-9999-e76240-s001.docx-1-I_Cell_Cycle_and_Proliferation_1; ADVS-9999-e76240-s002.docx-1-I_Cell_Cycle_and_Proliferation; ADVS-9999-e76240-s002.docx-1-I_Cell_Cycle_and_Proliferation_1; ADVS-13-e76240-s002.docx-1-I_Cell_Cycle_and_Proliferation; and 3 more
Genes (16): ABCC10, ADAMTS15, ADCY3, CDK1, HAUS4, ITPR3, LRRC8E, PIK3CD, PLCG1, PLD4, S1PR4, SEC24C, SLC7A6OS, STIMATE-MUSTN1, SYNJ2BP-COX16, TSPAN19

Column: ADVS-9999-e76240-s001.docx-2-I_Signal_Transduction_and_Cellular_Communication; ADVS-9999-e76240-s001.docx-2-I_Signal_Transduction_and_Cellular_Communication_1; ADVS-9999-e76240-s002.docx-2-I_Signal_Transduction_and_Cellular_Communication; ADVS-9999-e76240-s002.docx-2-I_Signal_Transduction_and_Cellular_Communication_1; ADVS-13-e76240-s002.docx-2-I_Signal_Transduction_and_Cellular_Communication; and 3 more
Genes (43): ABCB1, ABCC4, ABCG2, AP3B1, ATP11A, ATP11C, ATP13A3, CD151, CD247, CD320, CD46, CD68, CD70, CD82, CD99, CLDN4, CLDN7, CLDN9, CXADR, CXCR5, DYRK1B, EXOC2, EXOC3L1, EXOC5, EXOC6, EXOC6B, EXOC8, GPR137, GPR153, GPR3, GPR35, GPRC5C, PTPN11, PTPRG, PTPRH, PTPRK, RAB27B, RAB3A, STX10, STX1A, VPS13C, VPS4B, VPS54

Column: ADVS-9999-e76240-s001.docx-3-Gene_ID; ADVS-9999-e76240-s001.docx-3-Gene_Name; ADVS-9999-e76240-s002.docx-3-Gene_ID; ADVS-9999-e76240-s002.docx-3-Gene_Name; ADVS-13-e76240-s002.docx-3-Gene_ID; and 3 more
Genes (18): BST2, CA9, CAPG, CYBA, EEF1A2, FKBP8, FOLR1, GSTP1, HSPB1, IL32, LGALS1, MSLN, NIBAN2, PRDX5, SLC6A8, STXBP2, TMSB10, UBE2S

Column: ADVS-9999-e76240-s001.docx-4-Gene_ID; ADVS-9999-e76240-s001.docx-4-Gene_Name; ADVS-9999-e76240-s002.docx-4-Gene_ID; ADVS-9999-e76240-s002.docx-4-Gene_Name; ADVS-13-e76240-s002.docx-4-Gene_ID; and 3 more
Genes (7): DDB1, GTF2I, HLTF, HSP90AA1, HSPA8, PRKDC, SMC1A

Column: ADVS-9999-e76240-s001.docx-5-Gene_name; ADVS-9999-e76240-s002.docx-5-Gene_name; ADVS-13-e76240-s002.docx-5-Gene_name; ADVS-13-e76240-s001.docx-5-Gene_name
Genes (9): C3, CCN5, CDK1, DYNC1H1, EDN2, IGFBP3, PPP2R5D, SEC24C, UBE2C
